Source: Rummagene, which extracts columns of genes from supplementary tables. Genes are given as human symbols even where the study used another organism, and not in the table's order.

Genes (6): IL10 IL17A IL2 IL4 IL6 TNF
Column: fimmu-12-711847.nxml--Characteristic
Caption: All statistical analyses were performed using SPSS version **2**  Comparison of cytokine concentrations between patients with nonfatal and fatal diseaseaIL-2IL-4IL-6IL-10IL-17AIFN-γTNF

Paper: PMC8416084
